Paper: PMC8803829
Source: Rummagene, which extracts columns of genes from supplementary tables. Genes are given as human symbols even where the study used another organism, and not in the table's order.

Column: 41598_2022_5694_MOESM4_ESM.csv--Supplementary_Table_2_Acquired_resistance_signature
Caption: tissue samples, which we defined as the AR signature (Fig. 1B and Supplementary Table **2**)  Supplementary Information 4
Genes (333): A1BG, AADAC, ABAT, ABCA4, ABCB4, ABCC2, ACADL, ACMSD, ACRV1, ACSBG2, ACSL6, ACSM2A, ACSM2B, ACSM5, ACSS3, ACTA1, ADCY1, ADH1A, ADH1B, ADH4, ADHFE1, AFM, AFP, AGTR1, AGXT, AHSG, AKR1D1, ALB, ALPK2, AMBP, ANO3, ANXA8, ANXA8L1, APCS, APOA1, APOA2, APOA5, APOB, APOC1, APOC2, APOC3, APOC4, APOE, APOF, APOH, AR, ARG1, ARK2C, ART4, ASGR2, ASPG, ATP2B2, BCHE, BNC1, C1RL, C3, C6, C7, C8A, C8B, C9, CACNA1S, CAMK2B, CBS, CCDC198, CCDC80, CCL14, CD14, CD163, CD5L, CD72, CDH2, CDH23, CES1, CFAP221, CFH, CFHR1, CFHR2, CFHR3, CFHR4, CFHR5, CFI, CGNL1, CHIT1, CHRNA4, CHST9, CLTRN, CMYA5, CNBD2, CNDP1, COL2A1, COLEC10, COLEC11, CP, CPB2, CPN2, CPS1, CR1L, CRHBP, CRP, CRYZL2P-SEC16B, CTH, CTNNA3, CTSF, CUX2, CYP21A2, CYP26A1, CYP27A1, CYP2A7, CYP2B6, CYP2C8, CYP2C9, CYP2D6, CYP2E1, CYP3A43, CYP3A7, CYP4A11, CYP4A22, CYP4F22, CYP8B1, DAO, DBH, DMRTA1, DPYS, DSG1, ERBB4, F11, F12, F13B, F2, F5, F8, FCN3, FGA, FGB, FGFR2, FGG, FGL1, FN1, FOXD4L4, FTCD, FXYD1, G6PC1, GALNT16, GATM, GBA3, GC, GCGR, GCKR, GDF2, GDPD5, GJC2, GLYATL1, GNMT, GOLGA6A, GOLGA6B, GOLGA6L4, GOLGA8B, GOLGA8M, GOLGA8O, GOLGA8R, GPC3, GRB14, GSTA2, GYS2, HABP2, HAMP, HAO2, HDDC3, HEPACAM, HJV, HK3, HMGCS2, HP, HPD, HPN, HPR, HPX, HRG, HRNR, HSD17B13, IGFALS, INHBE, ITGAD, ITIH1, ITIH2, ITIH3, ITIH4, JMJD7, KCNC3, KCND2, KCNT2, KLB, KMO, KNG1, KRTAP5-7, LBP, LCAT, LGR5, LIPC, LRMDA, LRP2, LRRTM3, MAFB, MANSC4, MARCO, MASP1, MAT1A, MB, MEGF6, MGAT4C, MTSS1, MTTP, MYH2, MYH7, MYL3, MYO7A, MYOM1, MYOZ2, N4BP2L1, NANOGP8, NHLRC1, NPC1L1, NPY4R, NR0B2, NR1H4, OBSL1, OCA2, OGDHL, OIT3, OR52L1, ORM1, ORM2, P2RX7, PBLD, PCARE, PCDHA8, PCDHB15, PCDHGA3, PDE2A, PIEZO2, PIK3C2G, PKD1L3, PKDCC, PKHD1, PKLR, PKNOX2, PLG, PLGLB1, PMFBP1, PNMA6A, PON1, PON3, PPARGC1A, PPP1R1A, PRG4, PRH2, PROC, PRODH2, PROX1, PRSS35, PSG7, PTH1R, PTPRQ, RANBP3L, RDH16, RGN, RTN1, RTP3, SEC14L4, SEC16B, SERPINA11, SERPINA3, SERPINA4, SERPINA6, SERPINA7, SERPINC1, SERPINF2, SHBG, SHISA9, SKOR1, SLC13A5, SLC17A2, SLC17A3, SLC22A25, SLC25A2, SLC25A27, SLC25A47, SLC28A1, SLC2A2, SLC47A1, SLC60A1, SLC6A1, SLC7A2, SLCO1A2, SLCO2B1, SMLR1, SPATA31D1, SPIC, SPTLC3, ST3GAL6, STAB2, SULT1A1, SULT2A1, SYT12, TAT, TCAP, TDO2, TDRD15, TF, TFR2, TM4SF5, TMPRSS6, TNNI1, TRPC5, TRPM3, TRPM8, TRPV6, TTC6, TTR, UGT2B10, UGT2B11, UGT2B15, UGT2B4, UNC93A, UPB1, USH2A, USP17L1, VCX3A, VTN, XIRP2, ZFP41, ZNF334
